Source: Rummagene, which extracts columns of genes from supplementary tables. Genes are given as human symbols even where the study used another organism, and not in the table's order.

Genes (5): AKT2 MAPK14 MAPK8 RXRA RXRB
Column: fpsyt-13-870742.nxml--Unnamed_0
Caption: and AKT2 proteins (Figure 5E). The minimal combinations of these models are shown in **Table 1**  Binding model informationMAPK14RXRBRXRAMAPK8AKT2

Paper: PMC9058120
